Source: Rummagene, which extracts columns of genes from supplementary tables. Genes are given as human symbols even where the study used another organism, and not in the table's order.

Genes (61): ALDOA, AMOTL2, ANXA10, ARCN1, ATP5MF-PTCD1, BBX, CALB2, CCN2, CISD2, CLCN5, CLDND2, COL5A3, CXCL8, DPH2, DUSP1, DUSP6, EGR1, EID3, EPHB2, FADS2, FBXO31, FGB, FNDC4, FOS, GATA4, GCKR, H4C15, IER3, INSIG1, ITM2A, KDR, KRT19, LAD1, MLLT11, MPZL1, NR0B2, PCDHB2, PCSK9, PEX2, PPM1M, PPP1R15A, PSKH1, RNASE1, RNF185, SCAMP1, SCD, SERTAD3, SGSH, SHTN1, SLC28A2, SPANXA1, SPANXA2, SPANXC, TGFBR1, TMEM135, TMPRSS2, TSPAN8, UGT2A3, VAMP3, WDR89, ZNF155
Column: mmc1.docx-2-Gene_Symbol

Paper: PMC12284681
